Gene lists read by software from the paper's tables and supplementary files (Rummagene). Names were converted to human gene symbols, whatever the organism studied; row order is not kept.

Genes (10): AFF3 CCL21 CD226 CD40 CTLA4 KIF5A PRKCQ STAT4 TNFAIP3 TRAF1
Column: ard-69-06-1029.nxml--Gene; ard-69-06-1029.nxml--Unnamed_1
Caption: to the CD226 locus demonstrated statistically significant evidence for association under an additive model (**table 3**)  DAS28 response data by genotype and association p values for 17 successfully genotyped SNPs in 1012 individualsGeneAFF3STAT4CTLA4IL2–IL21TNFAIP3CCL21TRAF1PRKCQKIF5ACD226CD40

Paper: PMC2930850
